Gene lists read by software from the paper's tables and supplementary files (Rummagene). Names were converted to human gene symbols, whatever the organism studied; row order is not kept.

Genes (15): C1QB, GLA, STX11, ETFDH, STXBP2, ARSA, ADA2, SH2D1A, GALC, ERCC6, TREX1, FAS, TNFAIP3, ERCC8, NLRP3
Column: jamanetwopen-2-e1914274.nxml--Known_Gene_Mutated

Paper: PMC6824223
